Paper: PMC8039153
Gene lists read by software from the paper's tables and supplementary files (Rummagene). Names were converted to human gene symbols, whatever the organism studied; row order is not kept.

Column: Table_4.xlsx-Sheet1-human_ensembl_id; Table_4.xlsx-Sheet1-human_gene_id
Caption: Click here for additional data file
Genes (17): APAF1, BIRC2, BIRC3, CASP7, CASP9, FADD, IKBKE, IKBKG, MAP3K14, NFKB1, NFKBIE, PAK1, RELA, TNF, TNFAIP3, TNFRSF1A, TRAF2

Column: Table_3.xlsx-Sheet1-human_ensembl_id; Table_3.xlsx-Sheet1-human_gene_id
Caption: Click here for additional data file
Genes (22): BIRC3, C3, CFB, CSF3, HBEGF, IFI27, IL1B, INHBA, IRF7, IRF9, MAFF, MMP9, PDZK1IP1, S100A12, S100A7, S100A8, SAA1, STAT5A, TNF, TNFAIP2, TNFAIP3, XAF1
